Gene lists read by software from the paper's tables and supplementary files (Rummagene). Names were converted to human gene symbols, whatever the organism studied; row order is not kept.

Genes (57): ADAMTS5, ADCK1, ADPGK, ALDOC, AMN, ANKS4B, ARFIP2, ARIH2, BEGAIN, CAPZB, CD79A, DEFB103A, DLGAP2, DLX4, DUOX1, GALNT11, GFI1, GPI, GTF2F1, HSH2D, IRF3, KAT2A, KLF1, LCMT1, LGALS1, LY9, MAPRE3, MC5R, NOLC1, P2RX1, PAFAH1B1, PDCD6IP, PDE6G, PDILT, PDZD4, PHEX, PLK4, PNRC2, POU3F1, PPFIBP1, PYDC2, RHPN2, RNF5, RPL22, RPL7A, SFRP1, SIRT3, SLC9A1, SMC1A, SRA1, STX8, TAF3, TIPARP, UBOX5, ZBTB2, ZNF410, ZNF707
Column: 12859_2017_1969_MOESM2_ESM.xls-Sheet1-Unnamed_52
Caption: Table 3. The precision, recall and F-measure of CPL algorithm based on RGFSN are 0.3**2**  PredictedComplex.xls is the prediction results of CPL algorithm based on RGFSN. (XLS 622 kb)

Genes (51): ATF3, BRD4, BRIP1, CCT7, CDC42EP2, CEP63, CHCHD3, CHLSN, CLTCL1, COL7A1, CPNE6, DNMT3A, DYRK2, ENO3, EPHB1, EPM2A, FAM32A, FCER1G, GNGT2, H3C1, HAMP, HAPLN1, HBZ, HDAC5, HOXA11, IL1R1, KLF1, LAMB1, LDOC1, LFNG, MAP1A, MYH11, NFIA, PC, PRM1, PRRX2, PSMD11, RAB8A, RLIM, RNF2, RSRC2, RUFY1, SMURF2, SNW1, STT3A, TIMP1, TPST1, TSPYL1, YWHAB, ZBTB6, ZNF232
Column: 12859_2017_1969_MOESM2_ESM.xls-Sheet1-Unnamed_53
Caption: Table 3. The precision, recall and F-measure of CPL algorithm based on RGFSN are 0.3**2**  PredictedComplex.xls is the prediction results of CPL algorithm based on RGFSN. (XLS 622 kb)

Genes (49): ACMSD, ARHGAP10, ARHGAP21, ARIH1, ATF1, BCL2L2, BMP4, CASP9, CCDC89, CCL21, CDH6, CDKN3, CELSR2, DVL3, FGF1, FGFR3, GRIA3, HDAC4, MED13L, NBPF3, NDUFAF1, NUP54, PEX12, PEX14, PTPN5, QPRT, RFX1, RFX3, RGS9BP, RHPN2, RNPS1, RPL36, RPS15A, RPS26, RRP12, SFTPA2, SKIC8, SMG6, TCF12, TDG, TERF2, TMEM102, TMEM33, TRIP11, TRIP6, TSGA10, TUFM, UBTF, WSB2
Column: 12859_2017_1969_MOESM2_ESM.xls-Sheet1-Unnamed_54
Caption: Table 3. The precision, recall and F-measure of CPL algorithm based on RGFSN are 0.3**2**  PredictedComplex.xls is the prediction results of CPL algorithm based on RGFSN. (XLS 622 kb)

Genes (48): ADRB3, AGRP, AHSA1, AKAP8L, APBB1, ASB13, BDKRB1, BDP1, C11orf65, CACNA1A, CAPZB, CDC42EP2, CDC42EP3, CEBPE, CENPO, COL18A1, DDX42, DPPA3, EGLN2, EN1, FGFBP1, FGG, GHR, GRIPAP1, IGFBP1, JAKMIP2, KCTD15, LMBR1L, LSM14B, METTL1, MUC4, PANX1, PIK3R3, RACGAP1, RBPJ, RGS3, RNF5, RPL6, SINHCAF, SMURF1, SRA1, THAP8, TMEM33, TPO, TRIM3, TSGA10, UBA1, VDAC2
Column: 12859_2017_1969_MOESM2_ESM.xls-Sheet1-Unnamed_55
Caption: Table 3. The precision, recall and F-measure of CPL algorithm based on RGFSN are 0.3**2**  PredictedComplex.xls is the prediction results of CPL algorithm based on RGFSN. (XLS 622 kb)

Genes (47): ALS2CL, CASP7, CHEK1, CHN1, CNR2, EIF4E2, FOLR1, GHSR, GPR143, GRK1, GRK2, HIF3A, IFNA5, IFT140, IL22RA2, KARS1, KCNQ3, KLF6, KLK4, LPP, NAPA, NHLH1, NLK, NR4A2, PLAG1, PLEK, PRPF8, PTCD3, RAD54L2, RGS9BP, RPL31, RPS26, SAA2, SASH3, SFMBT1, SLC38A3, SMAD7, SMG1, SNRPB2, TCF12, TFRC, TNNI3, TOP2B, TP53RK, TRIP11, YWHAE, ZNF408
Column: 12859_2017_1969_MOESM2_ESM.xls-Sheet1-Unnamed_56
Caption: Table 3. The precision, recall and F-measure of CPL algorithm based on RGFSN are 0.3**2**  PredictedComplex.xls is the prediction results of CPL algorithm based on RGFSN. (XLS 622 kb)

Genes (45): ANGPT4, AR, ARHGAP10, ASAP2, BAG1, BMPR1A, CACNB1, CD1D, CLCN5, CREBBP, DNASE1, DUSP26, FCN1, GALT, GJA8, GRK2, GUCY2F, H2AC20, HCRTR2, HDAC7, HK3, HLA-DOB, ICMT, KBTBD7, KCNF1, KCNG3, KCNK3, KIF3C, METTL1, MUC20, NPHP3, NR2F6, NTAQ1, PDE6D, REXO1, RFX1, RPL18A, SCLT1, SH3RF3, SMYD1, SPSB1, TNNI2, TP53BP2, UBE3C, ZBTB7B
Column: 12859_2017_1969_MOESM2_ESM.xls-Sheet1-Unnamed_57
Caption: Table 3. The precision, recall and F-measure of CPL algorithm based on RGFSN are 0.3**2**  PredictedComplex.xls is the prediction results of CPL algorithm based on RGFSN. (XLS 622 kb)

Genes (42): ADRB3, ALMS1, ARHGAP1, BMP6, CACNB2, CIRBP, CLDN7, CSTF3, DAG1, ESRRB, GAD1, GCG, GPKOW, GPM6A, GTF2F1, HTATSF1, HYAL2, KCNK15, KRT31, LHX9, MAN1C1, MICALL1, MLF1, MOCS2, MYH14, MYLK, OTUD7B, PIGA, RPS6KA6, SCG3, SIRT2, SPTBN1, TAF1L, TEK, THUMPD3, TPI1, TRPV2, UBA1, UBOX5, UHMK1, YRDC, ZNF707
Column: 12859_2017_1969_MOESM2_ESM.xls-Sheet1-Unnamed_58
Caption: Table 3. The precision, recall and F-measure of CPL algorithm based on RGFSN are 0.3**2**  PredictedComplex.xls is the prediction results of CPL algorithm based on RGFSN. (XLS 622 kb)

Genes (42): APIP, ATP5F1B, BRF1, CACNB3, CCDC116, CEP170, COMMD10, CYB5R2, DDX4, ELAVL3, ENTPD6, GAL3ST1, GRK6, GRPR, GUCY1A1, HNF1B, HSF2BP, IFIT1, ITIH3, LFNG, MCF2L2, MPRIP, MTMR4, MYO10, NADK, NOXO1, PCNP, PCSK6, PCYT1A, PDZD2, RILPL2, RUNDC3A, SLC16A8, SLC22A1, SMURF1, SOX30, SPINT2, TP53BP2, TSN, UBOX5, USF2, WDTC1
Column: 12859_2017_1969_MOESM2_ESM.xls-Sheet1-Unnamed_59
Caption: Table 3. The precision, recall and F-measure of CPL algorithm based on RGFSN are 0.3**2**  PredictedComplex.xls is the prediction results of CPL algorithm based on RGFSN. (XLS 622 kb)

Genes (40): AMOT, CCL25, CCL5, CFHR5, CLASP1, CSRP1, ETV4, EXOC1, FBXO6, FOXP1, GAS7, GMEB1, GPR37, GRK2, HSPA5, HSPA8, IL17B, IL2RA, ITGA5, MTCH1, NFKBIZ, PCP4, PHACTR1, POU3F1, PRPSAP1, PTTG1IP, RASSF9, RHOC, S100A11, SDSL, SIRT3, SLC22A9, SON, SPIN1, TACR1, TMEM8B, TSN, TSSK4, ZFP2, ZNF423
Column: 12859_2017_1969_MOESM2_ESM.xls-Sheet1-Unnamed_60
Caption: Table 3. The precision, recall and F-measure of CPL algorithm based on RGFSN are 0.3**2**  PredictedComplex.xls is the prediction results of CPL algorithm based on RGFSN. (XLS 622 kb)

Genes (39): AP3S1, ARHGEF10L, ARHGEF5, ATP6V0D1, C6orf47, CBY2, COL8A1, DDX49, DPM3, DUOX1, EGFL6, EPHA3, EPPK1, ERRFI1, FBXO6, FSD1, FZD8, GH2, GRIA1, GTF2F1, GZMA, HECW2, HERPUD1, HS1BP3, KARS1, MACROD1, NEFM, PEX13, POLR3C, PSMB9, PSMC3IP, RECQL5, RPL23A, SERPINH1, SFRP1, STX18, TKT, TRAF3, YWHAH
Column: 12859_2017_1969_MOESM2_ESM.xls-Sheet1-Unnamed_61
Caption: Table 3. The precision, recall and F-measure of CPL algorithm based on RGFSN are 0.3**2**  PredictedComplex.xls is the prediction results of CPL algorithm based on RGFSN. (XLS 622 kb)

Genes (38): ARHGEF5, BEGAIN, CCDC47, CDON, COPS8, CSF1R, DDX42, EOLA1, EPHB1, HSPD1, KCNG3, KCNJ5, KCNK1, MYO15A, NEDD1, PAIP2, PAX3, PCNP, PCSK6, PDE6G, PHKG2, PLEKHF1, PWP1, RAB8A, RPS28, SAFB, SCLT1, SHMT2, SKA1, SLC17A1, SNAP23, SP4, SUCLA2, TSC1, TSPAN15, USH2A, VAV3, VPS37B
Column: 12859_2017_1969_MOESM2_ESM.xls-Sheet1-Unnamed_62
Caption: Table 3. The precision, recall and F-measure of CPL algorithm based on RGFSN are 0.3**2**  PredictedComplex.xls is the prediction results of CPL algorithm based on RGFSN. (XLS 622 kb)

Genes (39): ABCC9, ADRB3, AGRP, AGTRAP, AKR1B1, ARF4, BAMBI, CDC42EP3, CPNE2, CSF2RA, CSRP2, FABP3, FBXO6, FSCN1, GNL3L, IFT54, ITGB7, LHX9, MAGEB4, MAML2, MMP17, MYB, NF2, NOTCH1, NR4A2, PMF1, PRSS2, RFXANK, RILP, RPL7A, SFRP1, TESC, TFCP2, UCP3, ZBTB7B, ZC3H7B, ZNF142, ZSWIM2, ZZEF1
Column: 12859_2017_1969_MOESM2_ESM.xls-Sheet1-Unnamed_63
Caption: Table 3. The precision, recall and F-measure of CPL algorithm based on RGFSN are 0.3**2**  PredictedComplex.xls is the prediction results of CPL algorithm based on RGFSN. (XLS 622 kb)

Genes (37): ADRA1A, AGR3, AIFM1, BIRC2, CCNE2, CFB, CFHR4, CFLAR, DDX5, DHX58, DVL3, EHD3, EPHA6, FCN1, GJB1, GTF3C4, HOXB7, IHH, KIR2DS2, KRTAP4-12, MYL12A, MZF1, NOX4, PEG10, PMF1, RCHY1, S100A12, TFRC, TLCD3A, TNIP1, TP53, UBE2L3, UCP2, VAV3, WAS, ZNF334, ZNF609
Column: 12859_2017_1969_MOESM2_ESM.xls-Sheet1-Unnamed_64
Caption: Table 3. The precision, recall and F-measure of CPL algorithm based on RGFSN are 0.3**2**  PredictedComplex.xls is the prediction results of CPL algorithm based on RGFSN. (XLS 622 kb)

Genes (38): BBLN, C1orf174, CACNA1G, CCNE1, CD79A, CDC42EP3, DAZ3, DGCR8, DSG3, EPN3, ERBIN, FSCN1, GOLGA3, GPR151, GSK3A, GUCA1B, HOXB8, IFT54, LCMT1, LRRC23, LY96, MLC1, MT1F, PDE10A, PMF1, PTPN18, PTPN2, RAC3, RGS9BP, RPIA, SPTAN1, TRPS1, TSN, TULP2, USP16, ZBTB25, ZNF585B, ZNF707
Column: 12859_2017_1969_MOESM2_ESM.xls-Sheet1-Unnamed_65
Caption: Table 3. The precision, recall and F-measure of CPL algorithm based on RGFSN are 0.3**2**  PredictedComplex.xls is the prediction results of CPL algorithm based on RGFSN. (XLS 622 kb)

Genes (35): ADAM33, ARAF, BCL6B, CACNG3, CAMK2N1, CCDC88C, CDON, CKAP2, COL23A1, DGKQ, DUSP5, DVL1, EPM2A, GTF2F1, IFNAR2, INSC, KCNK1, LFNG, LGALS1, MYB, NDUFS1, P4HB, PKNOX1, PLAG1, PRMT5, RAB35, RGS7, SELP, SIRT7, SKA1, SLC22A3, TP53BP2, UBE2D1, UPF3A, ZNF335
Column: 12859_2017_1969_MOESM2_ESM.xls-Sheet1-Unnamed_66
Caption: Table 3. The precision, recall and F-measure of CPL algorithm based on RGFSN are 0.3**2**  PredictedComplex.xls is the prediction results of CPL algorithm based on RGFSN. (XLS 622 kb)

Genes (36): AGR3, BLNK, CCT5, CREB3, DGKQ, DPP6, ETS2, GNMT, GUCY2F, HIVEP2, INVS, IP6K2, KIR2DS2, MAGEH1, MET, MPP3, MYPOP, NCKIPSD, NFAM1, NR4A2, NRXN2, NTS, NUDC, PAPPA2, PARP9, PDCL2, PDE6G, PEX11B, PON2, PSMC1, RBM24, RCAN1, TEKT4, TSC2, WNT7B, ZNF334
Column: 12859_2017_1969_MOESM2_ESM.xls-Sheet1-Unnamed_67
Caption: Table 3. The precision, recall and F-measure of CPL algorithm based on RGFSN are 0.3**2**  PredictedComplex.xls is the prediction results of CPL algorithm based on RGFSN. (XLS 622 kb)

Genes (36): AIFM1, ARHGEF18, ATXN3, CCNO, CDAN1, CHN2, CHRND, CPNE2, DGCR6L, DUSP26, DYRK1A, EPN3, GABARAPL2, GPR37, HOXB6, LAMA4, MMP10, NEFM, NKX2-2, NOTCH3, NPR1, OMP, POU3F1, PPHLN1, PTPN1, RAD52, RECQL, SCAND1, SF3A2, SIGLEC10, SLBP, SRA1, TEC, TREX2, WNT7B, YAP1
Column: 12859_2017_1969_MOESM2_ESM.xls-Sheet1-Unnamed_68
Caption: Table 3. The precision, recall and F-measure of CPL algorithm based on RGFSN are 0.3**2**  PredictedComplex.xls is the prediction results of CPL algorithm based on RGFSN. (XLS 622 kb)

Genes (35): AGR3, ARHGEF3, ATAD5, ATG16L1, C8B, CDH12, CLINT1, CSN1S1, DHFR, EHD2, F8A1, FDXR, GPD2, GZMA, HCK, IRF1, KCNJ5, LTBR, NHLH2, OSGEP, PHB2, PTCD3, R3HDM2, RDH5, RSRC1, RYBP, SAMD8, SERPINB6, SMYD3, TJP2, TRAF3, UBLCP1, VPS18, ZC3H14, ZSWIM7
Column: 12859_2017_1969_MOESM2_ESM.xls-Sheet1-Unnamed_69
Caption: Table 3. The precision, recall and F-measure of CPL algorithm based on RGFSN are 0.3**2**  PredictedComplex.xls is the prediction results of CPL algorithm based on RGFSN. (XLS 622 kb)

Genes (33): AGR2, APTX, BMP8B, C4BPA, CPAMD8, DHX58, DOK1, EHBP1, ELSPBP1, EPHA6, GABRA4, GMEB1, GNAT1, GRM4, GTF2H1, HDAC7, HOXB6, KLF9, LRATD2, MYO10, NOTCH4, PAPPA2, PHLDB2, PTPN12, RAB30, RHBDF1, RIT1, RXFP2, SH2D1B, SHMT2, SLC25A11, THUMPD3, ZNF219
Column: 12859_2017_1969_MOESM2_ESM.xls-Sheet1-Unnamed_70
Caption: Table 3. The precision, recall and F-measure of CPL algorithm based on RGFSN are 0.3**2**  PredictedComplex.xls is the prediction results of CPL algorithm based on RGFSN. (XLS 622 kb)

Genes (32): ATXN3, CFB, CLCN5, CSTF1, DLX4, DPYSL2, ELAVL4, ESR1, FAM131A, FOXD3, GMCL1, GOLGB1, GRM1, HTT, LBR, LMX1A, MRPS22, MYPOP, NOMO3, PBX1, PFKP, PHEX, POLDIP3, POLR1C, PRDX6, SERPINB9, USP28, WSB2, YTHDC1, YY1AP1, ZIK1, ZMIZ2
Column: 12859_2017_1969_MOESM2_ESM.xls-Sheet1-Unnamed_71
Caption: Table 3. The precision, recall and F-measure of CPL algorithm based on RGFSN are 0.3**2**  PredictedComplex.xls is the prediction results of CPL algorithm based on RGFSN. (XLS 622 kb)

Genes (30): ARSA, ATP6V1F, AVP, CA4, CARD11, CCL17, COTL1, DOK3, EIF1AD, GMPS, GTF3A, HPCAL4, KCNB1, KLF4, KLK6, LAT, MAGEB4, MT2A, NUP155, NUPR1, PARP2, PCSK1N, PHPT1, PPEF2, PSG5, RGS7, RSF1, SLC12A1, TNFSF11, TPD52L1
Column: 12859_2017_1969_MOESM2_ESM.xls-Sheet1-Unnamed_72
Caption: Table 3. The precision, recall and F-measure of CPL algorithm based on RGFSN are 0.3**2**  PredictedComplex.xls is the prediction results of CPL algorithm based on RGFSN. (XLS 622 kb)

Genes (32): AK1, ATP6V0A2, CBLC, DOK3, EOLA1, FABP5, FSD1, HSPA4L, INHBE, KCNK1, KLK4, LGALS1, LRPAP1, MARCKSL1, MZF1, NARS1, PBX2, POLR3D, PTGER3, SERPINB1, SERPINB6, SLC26A6, SLC8A1, SMURF2, SPACA9, SRPRB, TAF1B, TJP3, TTC17, UBE4B, WDR62, ZFPM1
Column: 12859_2017_1969_MOESM2_ESM.xls-Sheet1-Unnamed_73
Caption: Table 3. The precision, recall and F-measure of CPL algorithm based on RGFSN are 0.3**2**  PredictedComplex.xls is the prediction results of CPL algorithm based on RGFSN. (XLS 622 kb)

Genes (31): ABRAXAS1, BRDT, COMMD7, COPS2, EPS8, GLRB, GTF2H2, IL2, INHBE, KCNK1, KCNN4, MAOA, MED7, MINDY3, NFASC, NXN, P2RX3, RIT1, SEMA4G, SENP1, SPHK1, TACR1, TEP1, TJP2, TOB2, TTC17, TUBGCP2, USP25, WNT7B, ZBTB2, ZC3H7B
Column: 12859_2017_1969_MOESM2_ESM.xls-Sheet1-Unnamed_74
Caption: Table 3. The precision, recall and F-measure of CPL algorithm based on RGFSN are 0.3**2**  PredictedComplex.xls is the prediction results of CPL algorithm based on RGFSN. (XLS 622 kb)

Genes (29): AREG, BTG1, CIRBP, CPNE7, CPSF1, DUSP9, EPDR1, GPRASP1, IL38, KCNK1, KCTD3, MYO10, PLEKHA8, PNOC, PRPF6, PTTG1IP, RASL11B, RNF40, RRH, RWDD3, SEMA4G, SFMBT1, SMC3, SNRNP40, SNX27, STBD1, TAF1C, TBCB, TSG101
Column: 12859_2017_1969_MOESM2_ESM.xls-Sheet1-Unnamed_75
Caption: Table 3. The precision, recall and F-measure of CPL algorithm based on RGFSN are 0.3**2**  PredictedComplex.xls is the prediction results of CPL algorithm based on RGFSN. (XLS 622 kb)

Genes (28): AMOT, APC2, ATF6, CAMK2N1, CHRNB1, DCC, DDX1, EEF1D, FABP3, HAUS2, HTR2B, IL7, KIR2DS2, MESD, PRPH2, PRRX1, PSMC6, PTCD3, RASL11B, RICTOR, SCIN, SERPINB6, SHCBP1, ST8SIA4, TAF1A, TSNAX, TXN, VSIR
Column: 12859_2017_1969_MOESM2_ESM.xls-Sheet1-Unnamed_76
Caption: Table 3. The precision, recall and F-measure of CPL algorithm based on RGFSN are 0.3**2**  PredictedComplex.xls is the prediction results of CPL algorithm based on RGFSN. (XLS 622 kb)

Genes (26): ARHGAP18, BACH1, CAND2, CBLC, CDC5L, CHN1, CIAO2A, CIDEB, CSTF1, EXOC8, GADD45G, GALT, GLIS2, GNGT2, MYO5A, NEDD4, NID2, PLA2G7, RGS1, SHROOM2, SNW1, STON2, THNSL2, TNK1, WDR1, ZNF202
Column: 12859_2017_1969_MOESM2_ESM.xls-Sheet1-Unnamed_77
Caption: Table 3. The precision, recall and F-measure of CPL algorithm based on RGFSN are 0.3**2**  PredictedComplex.xls is the prediction results of CPL algorithm based on RGFSN. (XLS 622 kb)

Genes (27): AP1B1, CHRND, CPSF6, ELOA, EN1, EPDR1, GJA1, GPR151, GPR183, GRHPR, MAP6, MYH14, NXN, PAWR, PIP4K2C, RAPSN, SEMA6A, SERP2, SLC15A1, TFCP2, TNFSF10, TRIM17, TSHB, UQCRB, USF1, YY1AP1, ZNF558
Column: 12859_2017_1969_MOESM2_ESM.xls-Sheet1-Unnamed_78
Caption: Table 3. The precision, recall and F-measure of CPL algorithm based on RGFSN are 0.3**2**  PredictedComplex.xls is the prediction results of CPL algorithm based on RGFSN. (XLS 622 kb)

Genes (25): ADAMTS13, ATP7B, ATXN7L3, CDKN1A, CHRND, COPS6, CSF1, EEF1D, GNGT2, H2AC4, KCNK1, KIDINS220, MITD1, NTRK1, NTS, NUAK2, NXN, OPN1LW, PDCD2, PTH2, RGS9BP, TCF12, UPF3A, USP20, ZNF557
Column: 12859_2017_1969_MOESM2_ESM.xls-Sheet1-Unnamed_79
Caption: Table 3. The precision, recall and F-measure of CPL algorithm based on RGFSN are 0.3**2**  PredictedComplex.xls is the prediction results of CPL algorithm based on RGFSN. (XLS 622 kb)

Genes (24): ABHD5, APOL1, CLEC11A, CSRP2, F2R, GRIP1, JMJD1C, KLF1, MAP2, MCM5, NMT1, PRLR, RFXANK, RPS3, SF3B3, SOD2, SP2, TAMALIN, TFR2, TRIM17, TSG101, ZIK1, ZNF274, ZNF655
Column: 12859_2017_1969_MOESM2_ESM.xls-Sheet1-Unnamed_80
Caption: Table 3. The precision, recall and F-measure of CPL algorithm based on RGFSN are 0.3**2**  PredictedComplex.xls is the prediction results of CPL algorithm based on RGFSN. (XLS 622 kb)

Genes (23): ABI2, ACOX3, ANXA3, C1QTNF5, COL3A1, DDX4, EPB41L3, EPS8, GADD45B, GPSM3, MITD1, MTFR1, MYLK, PCSK1N, POLR2J, PPFIA1, PRKAR1A, PRPF19, R3HDM2, SLBP, SUSD1, TRPS1, ZNF417
Column: 12859_2017_1969_MOESM2_ESM.xls-Sheet1-Unnamed_81
Caption: Table 3. The precision, recall and F-measure of CPL algorithm based on RGFSN are 0.3**2**  PredictedComplex.xls is the prediction results of CPL algorithm based on RGFSN. (XLS 622 kb)

Genes (23): CACNA1G, CARM1, CDKN1C, CDR2, COPS3, FPR2, GPR37, HBE1, ITPRIP, KCNJ16, MLF1, MTOR, NUMA1, PAK6, PTTG1IP, QTRT1, RFXANK, RGS9BP, SLC25A11, STAT6, TIPARP, TOE1, UBA1
Column: 12859_2017_1969_MOESM2_ESM.xls-Sheet1-Unnamed_82
Caption: Table 3. The precision, recall and F-measure of CPL algorithm based on RGFSN are 0.3**2**  PredictedComplex.xls is the prediction results of CPL algorithm based on RGFSN. (XLS 622 kb)

Genes (23): AKTIP, CABP1, CACNA1A, COPS4, CWF19L1, EML1, EPS8, GALNT10, GPHN, HAMP, KCTD17, LAMA2, LRP8, MECR, MTFR1, PPARD, RWDD1, SEMA6A, SORBS3, SSR4, STAU2, USP18, ZSCAN21
Column: 12859_2017_1969_MOESM2_ESM.xls-Sheet1-Unnamed_83
Caption: Table 3. The precision, recall and F-measure of CPL algorithm based on RGFSN are 0.3**2**  PredictedComplex.xls is the prediction results of CPL algorithm based on RGFSN. (XLS 622 kb)

Genes (22): ALAS2, C1QBP, COL7A1, DDX19B, FHL3, GFAP, HTR3A, ITIH3, KPNA2, NAP1L1, PARP2, POLDIP3, PPP2CA, RAD54L2, RGS1, TLL1, TNK2, ULK1, VSIR, WNT7B, ZFYVE9, ZSCAN21
Column: 12859_2017_1969_MOESM2_ESM.xls-Sheet1-Unnamed_84
Caption: Table 3. The precision, recall and F-measure of CPL algorithm based on RGFSN are 0.3**2**  PredictedComplex.xls is the prediction results of CPL algorithm based on RGFSN. (XLS 622 kb)

Genes (22): AATF, ARMCX3, C1D, CD79A, CDSN, DAD1, GNGT2, GNPAT, MAP2, MUC16, NFATC3, PRPF8, PTCD3, RPL36, SAA2, SLC6A5, SMPD2, SPATA2, SYTL3, TACR3, TRPV6, ZNF136
Column: 12859_2017_1969_MOESM2_ESM.xls-Sheet1-Unnamed_85
Caption: Table 3. The precision, recall and F-measure of CPL algorithm based on RGFSN are 0.3**2**  PredictedComplex.xls is the prediction results of CPL algorithm based on RGFSN. (XLS 622 kb)

Genes (21): ARMCX2, DHCR24, DNAJC14, DTNB, ETV6, F2R, FKBP1A, GMCL1, MC3R, MCHR2, MERTK, MEX3D, MTMR4, PIWIL4, POLD2, PTEN, SGCZ, SRGAP3, TAF1D, TOR1B, TRPS1
Column: 12859_2017_1969_MOESM2_ESM.xls-Sheet1-Unnamed_86
Caption: Table 3. The precision, recall and F-measure of CPL algorithm based on RGFSN are 0.3**2**  PredictedComplex.xls is the prediction results of CPL algorithm based on RGFSN. (XLS 622 kb)

Genes (20): AIMP2, BRD4, DAXX, FABP1, FEN1, IL18R1, LHB, MT1H, NR2F6, PI3, PPARD, PPP3CC, PRKAR1A, SIM1, SKIC8, SRPK3, TRPV2, UBC, WTIP, ZFP64
Column: 12859_2017_1969_MOESM2_ESM.xls-Sheet1-Unnamed_87
Caption: Table 3. The precision, recall and F-measure of CPL algorithm based on RGFSN are 0.3**2**  PredictedComplex.xls is the prediction results of CPL algorithm based on RGFSN. (XLS 622 kb)

Genes (20): AIRE, AP3B2, AVPR1A, CD28, DENND4A, EEF1G, GFAP, IL5, JAKMIP2, LATS2, OPN1LW, PDCD6, PEX13, SLC22A9, SPSB1, STARD13, TMEM9, VCP, YLPM1, ZNF263
Column: 12859_2017_1969_MOESM2_ESM.xls-Sheet1-Unnamed_88
Caption: Table 3. The precision, recall and F-measure of CPL algorithm based on RGFSN are 0.3**2**  PredictedComplex.xls is the prediction results of CPL algorithm based on RGFSN. (XLS 622 kb)

Genes (20): ATXN2L, BAZ2B, CSNK2B, FAF1, FAM76B, GJB3, GRB7, GRK7, GTF2F1, MAP4, MARCKSL1, NR3C2, RAB11FIP1, RHOC, SECTM1, SELL, SUCLA2, SYNPO, TIMM17B, YBX1
Column: 12859_2017_1969_MOESM2_ESM.xls-Sheet1-Unnamed_89
Caption: Table 3. The precision, recall and F-measure of CPL algorithm based on RGFSN are 0.3**2**  PredictedComplex.xls is the prediction results of CPL algorithm based on RGFSN. (XLS 622 kb)

Genes (19): AGL, AOC3, CACNG3, CHRNB1, DNM3, FHL2, KAT2A, MID1, MYH11, NT5E, RAB5C, RNGTT, SCOC, SUCLA2, SWAP70, TLL1, TNK2, WASF2, ZNF707
Column: 12859_2017_1969_MOESM2_ESM.xls-Sheet1-Unnamed_90
Caption: Table 3. The precision, recall and F-measure of CPL algorithm based on RGFSN are 0.3**2**  PredictedComplex.xls is the prediction results of CPL algorithm based on RGFSN. (XLS 622 kb)

Genes (20): BMP8B, CES1, CRYBB1, CSNK1A1L, CUZD1, ETF1, FGF4, GCA, MERTK, MID2, MMP16, PDIA2, PSMD7, RWDD3, SEC16A, SELP, SLC12A2, USP8, ZBTB16, ZNF208
Column: 12859_2017_1969_MOESM2_ESM.xls-Sheet1-Unnamed_91
Caption: Table 3. The precision, recall and F-measure of CPL algorithm based on RGFSN are 0.3**2**  PredictedComplex.xls is the prediction results of CPL algorithm based on RGFSN. (XLS 622 kb)

Genes (19): CCL19, CDH12, CLIC1, COL6A2, COPB2, DDR2, E2F3, HSPA14, KCNN4, KHDRBS3, LZTS1, NFYA, NPR2, RNF40, SIK3, SNX27, TRA2B, TRIP6, TRPV2
Column: 12859_2017_1969_MOESM2_ESM.xls-Sheet1-Unnamed_92
Caption: Table 3. The precision, recall and F-measure of CPL algorithm based on RGFSN are 0.3**2**  PredictedComplex.xls is the prediction results of CPL algorithm based on RGFSN. (XLS 622 kb)

Genes (20): ARID2, AVIL, BLZF1, ECSIT, ELAVL3, GJA1, GLIS2, IFT80, KIF20A, LHB, MSR1, MYLK, NTS, PDK4, PDZRN3, SEC24B, SIRPB1, TRIM23, TUBB3, WNT7B
Column: 12859_2017_1969_MOESM2_ESM.xls-Sheet1-Unnamed_93
Caption: Table 3. The precision, recall and F-measure of CPL algorithm based on RGFSN are 0.3**2**  PredictedComplex.xls is the prediction results of CPL algorithm based on RGFSN. (XLS 622 kb)

Genes (18): AGTRAP, DYNLL1, FGF7, GLI1, IP6K2, MXD3, PDZD4, PNO1, PPFIA1, PRSS23, RAB5C, RHO, RPL22, SLA2, TACO1, TBC1D4, TRAPPC6A, TTC17
Column: 12859_2017_1969_MOESM2_ESM.xls-Sheet1-Unnamed_94
Caption: Table 3. The precision, recall and F-measure of CPL algorithm based on RGFSN are 0.3**2**  PredictedComplex.xls is the prediction results of CPL algorithm based on RGFSN. (XLS 622 kb)

Genes (18): ADH5, ARSF, ASGR2, CDH6, CHD1, FOXA2, GTF2H1, HYI, MT2A, OGG1, PFKP, POLR3D, RPS6KA3, RRP1B, SSBP3, STAT2, TP53I3, USH1G
Column: 12859_2017_1969_MOESM2_ESM.xls-Sheet1-Unnamed_95
Caption: Table 3. The precision, recall and F-measure of CPL algorithm based on RGFSN are 0.3**2**  PredictedComplex.xls is the prediction results of CPL algorithm based on RGFSN. (XLS 622 kb)

Genes (18): ACO2, APTX, ATXN3, BCAR1, CTTN, DUSP6, GJB2, KLC2, KREMEN1, MAST3, MLPH, SAMD8, STAT2, UBE2R2, USP18, WASF2, ZNF148, ZNF607
Column: 12859_2017_1969_MOESM2_ESM.xls-Sheet1-Unnamed_96
Caption: Table 3. The precision, recall and F-measure of CPL algorithm based on RGFSN are 0.3**2**  PredictedComplex.xls is the prediction results of CPL algorithm based on RGFSN. (XLS 622 kb)

Genes (18): AIFM1, AP3S1, CCNB1, CFHR4, DUSP5, ENAH, FAM76B, HBZ, HTR3A, ID2, MID2, SAA2, SFN, STAT6, SYNJ1, TRAP1, WASF2, ZFYVE9
Column: 12859_2017_1969_MOESM2_ESM.xls-Sheet1-Unnamed_97
Caption: Table 3. The precision, recall and F-measure of CPL algorithm based on RGFSN are 0.3**2**  PredictedComplex.xls is the prediction results of CPL algorithm based on RGFSN. (XLS 622 kb)

Genes (18): ATOX1, CCNY, CDH10, COG3, DKC1, DOT1L, ERI3, FCRL3, GPRASP2, INPP5A, IRF2BP2, MAP1LC3A, POLDIP3, PSG9, SLCO1A2, SYNJ1, TFRC, WASF2
Column: 12859_2017_1969_MOESM2_ESM.xls-Sheet1-Unnamed_98
Caption: Table 3. The precision, recall and F-measure of CPL algorithm based on RGFSN are 0.3**2**  PredictedComplex.xls is the prediction results of CPL algorithm based on RGFSN. (XLS 622 kb)

Genes (18): BAP1, CASP9, CLEC3B, FLT3LG, IL18, MT1G, PHKG2, PRSS23, RAB35, RASSF4, RRP1B, SEC14L1, SEL1L3, SLC25A3, TSNAX, TXN, TXNL4A, XBP1
Column: 12859_2017_1969_MOESM2_ESM.xls-Sheet1-Unnamed_99
Caption: Table 3. The precision, recall and F-measure of CPL algorithm based on RGFSN are 0.3**2**  PredictedComplex.xls is the prediction results of CPL algorithm based on RGFSN. (XLS 622 kb)

Genes (17): ADCK1, ATP6V0A2, BRD7, EEF1D, GJA1, KLK6, NIP7, PAK4, PHB2, PIGR, PIP5K1C, RPS6KA6, SSR4, TMEM102, TRIP10, WDR18, ZXDC
Column: 12859_2017_1969_MOESM2_ESM.xls-Sheet1-Unnamed_100
Caption: Table 3. The precision, recall and F-measure of CPL algorithm based on RGFSN are 0.3**2**  PredictedComplex.xls is the prediction results of CPL algorithm based on RGFSN. (XLS 622 kb)

Genes (16): AGA, ARHGAP17, ARL4D, CASP7, CENPA, GOLGB1, NOS3, NUP62CL, RASA4, RASSF2, RDH5, SKAP2, SPG21, USP18, VLDLR, ZNF287
Column: 12859_2017_1969_MOESM2_ESM.xls-Sheet1-Unnamed_101
Caption: Table 3. The precision, recall and F-measure of CPL algorithm based on RGFSN are 0.3**2**  PredictedComplex.xls is the prediction results of CPL algorithm based on RGFSN. (XLS 622 kb)

Genes (15): AGL, ATOX1, CD84, HCLS1, ID4, MT2A, NOD2, NOS2, NOS3, PDCD4, PMPCA, POU2F3, RGL4, SULT1E1, WBP1
Column: 12859_2017_1969_MOESM2_ESM.xls-Sheet1-Unnamed_102
Caption: Table 3. The precision, recall and F-measure of CPL algorithm based on RGFSN are 0.3**2**  PredictedComplex.xls is the prediction results of CPL algorithm based on RGFSN. (XLS 622 kb)

Genes (17): ARHGAP8, DDR2, EDNRA, GTF3C4, HBE1, HHIP, ITPR3, MAP1LC3A, MYO5A, PDCL2, PDX1, PPP1R12A, PRPF3, RBM4, VWA1, WNT3A, ZC3H11A
Column: 12859_2017_1969_MOESM2_ESM.xls-Sheet1-Unnamed_103
Caption: Table 3. The precision, recall and F-measure of CPL algorithm based on RGFSN are 0.3**2**  PredictedComplex.xls is the prediction results of CPL algorithm based on RGFSN. (XLS 622 kb)

Genes (16): BAG1, BBLN, BCAT1, CTTN, CXCL10, ENPEP, EPB41L3, ERCC2, IDE, INPP5E, MMP25, NOS2, RGS16, TIMM22, TOP2B, TUBA1B
Column: 12859_2017_1969_MOESM2_ESM.xls-Sheet1-Unnamed_104
Caption: Table 3. The precision, recall and F-measure of CPL algorithm based on RGFSN are 0.3**2**  PredictedComplex.xls is the prediction results of CPL algorithm based on RGFSN. (XLS 622 kb)

Genes (16): AGXT, BSPRY, CASP4, CEACAM1, DNAJC14, DPP6, EIF5, IL17RB, IPO5, NDUFAF3, NR5A1, PRKAA1, TOP2A, TTC17, UBL7, ZMYND11
Column: 12859_2017_1969_MOESM2_ESM.xls-Sheet1-Unnamed_105
Caption: Table 3. The precision, recall and F-measure of CPL algorithm based on RGFSN are 0.3**2**  PredictedComplex.xls is the prediction results of CPL algorithm based on RGFSN. (XLS 622 kb)

Genes (15): CEACAM3, CXCR5, DEDD2, EIF4EBP3, FZD8, GRIK5, IGHMBP2, LIMD1, MYC, PLA2G7, RAB3B, RPL41, SAA1, SDC3, SIRT3
Column: 12859_2017_1969_MOESM2_ESM.xls-Sheet1-Unnamed_106
Caption: Table 3. The precision, recall and F-measure of CPL algorithm based on RGFSN are 0.3**2**  PredictedComplex.xls is the prediction results of CPL algorithm based on RGFSN. (XLS 622 kb)

Genes (15): ADAM12, ADI1, CCNE2, CCNO, CEACAM5, CETN3, CPAMD8, CREB1, DDB1, EBNA1BP2, NR2F6, RNF141, STX5, TCEA2, TLR3
Column: 12859_2017_1969_MOESM2_ESM.xls-Sheet1-Unnamed_107
Caption: Table 3. The precision, recall and F-measure of CPL algorithm based on RGFSN are 0.3**2**  PredictedComplex.xls is the prediction results of CPL algorithm based on RGFSN. (XLS 622 kb)

Genes (15): AZGP1, CEACAM1, DKK3, EPN1, HSPA9, MAPT, MTBP, NASP, NCKIPSD, PHKG2, RPL36, TIA1, TNFSF14, ZCCHC10, ZFAND2B
Column: 12859_2017_1969_MOESM2_ESM.xls-Sheet1-Unnamed_108
Caption: Table 3. The precision, recall and F-measure of CPL algorithm based on RGFSN are 0.3**2**  PredictedComplex.xls is the prediction results of CPL algorithm based on RGFSN. (XLS 622 kb)

Paper: PMC5751769 (part 8 of 10)
